Paper: PMC12295797
Source: Rummagene, which extracts columns of genes from supplementary tables. Genes are given as human symbols even where the study used another organism, and not in the table's order.

Column: ijms-26-06958.nxml-Table_2-Biomarker
Genes (9): SMAD4, TP53, APC, KRAS, MYC, NRAS, BRAF, PTEN, PIK3CA
